Paper: PMC11876048
Gene lists read by software from the paper's tables and supplementary files (Rummagene). Names were converted to human gene symbols, whatever the organism studied; row order is not kept.

Column: Table1.docx-0-Gene
Genes (13): ATM BARD1 BRCA1 BRCA2 CDH1 CHEK2 NF1 PALB2 PTEN RAD51C RAD51D STK11 TP53
